Source: Rummagene, which extracts columns of genes from supplementary tables. Genes are given as human symbols even where the study used another organism, and not in the table's order.

Genes (5): DARS2, ESRP1, MAFF, SLC2A1, TH
Column: Table_4.xls-Drug_cor_LH-Supplementary_Table_4_The_correlation_between_the_HLMRGs_and_drugs_based_on_the_CellMiner; Table_3.xls-Supplementary_Table_3-Supplementary_Table_3_The_result_of_the_multivariate_Cox_analysis
Caption: tic10. The sensitivity to vorinostat was positively correlated with DARS2 ( Figure 9H ; **Table S4**)  Click here for additional data file

Genes (267): AARS2, ACAD9, ACAT1, ACAT2, ACTN3, ADAMTS13, AGK, AIFM1, ALDH7A1, ALDOB, ATAD3A, ATP5F1D, ATP5F1E, ATPAF2, BCKDHA, BCKDHB, BCS1L, BOLA3, C1QBP, CA5A, CAMKMT, CARS2, CHCHD10, CLPB, COA6, COA8, COQ2, COQ4, COQ8A, COQ9, COX10, COX14, COX15, COX16, COX20, COX4I1, COX5A, COX6A2, COX6B1, COX8A, COXFA4, CYC1, CYP27A1, DARS2, DBT, DGUOK, DLAT, DLD, DNAJC19, DNM1L, EARS2, ECHS1, ELAC2, ETHE1, FARS2, FASTKD2, FBP1, FBXL4, FDX2, FH, FOXRED1, G6PC1, GATB, GATC, GATM, GFER, GFM1, GFM2, GOT2, GTPBP3, GYS2, HADH, HADHA, HADHB, HAGH, HIBCH, HIF1A, HMGCL, HPDL, HS6ST2, HSD17B10, HTRA2, IBA57, ISCA1, ISCU, KARS1, LARS1, LARS2, LDHA, LDHAL6B, LDHB, LDHC, LDHD, LIAS, LIPT1, LIPT2, LONP1, LRPPRC, LYRM4, LYRM7, MDH2, MECP2, MICOS13, MIPEP, MLYCD, MPC1, MPV17, MRPL12, MRPL3, MRPL44, MRPS14, MRPS16, MRPS22, MRPS28, MRPS34, MRPS7, MT-ATP6, MT-CO1, MT-CO2, MT-CO3, MT-CYB, MT-ND1, MT-ND2, MT-ND3, MT-ND4, MT-ND5, MT-ND6, MTFMT, MTO1, MTRFR, NADK2, NARS2, NAXE, NDUFA1, NDUFA10, NDUFA11, NDUFA12, NDUFA13, NDUFA2, NDUFA6, NDUFA8, NDUFA9, NDUFAF1, NDUFAF2, NDUFAF3, NDUFAF4, NDUFAF5, NDUFAF6, NDUFAF8, NDUFB10, NDUFB11, NDUFB3, NDUFB8, NDUFB9, NDUFC2, NDUFS1, NDUFS2, NDUFS3, NDUFS4, NDUFS6, NDUFS7, NDUFS8, NDUFV1, NDUFV2, NFS1, NFU1, NGLY1, NUBPL, OCRL, OGDH, PARK7, PC, PCCA, PCCB, PCK1, PDHA1, PDHB, PDHX, PDP1, PDSS1, PDSS2, PER2, PET100, PET117, PFKFB2, PHKA2, PHKG2, PITRM1, PLPBP, PMPCA, PMPCB, PNKD, PNPLA8, PNPO, PNPT1, POLG, POLG2, PPM1B, PREPL, PUS1, PYGL, QRSL1, RARS1, RARS2, RMND1, RNASEH1, RRM2B, RYR1, SCO1, SCO2, SDHA, SDHB, SDHD, SERAC1, SFXN4, SLC13A5, SLC19A3, SLC25A10, SLC25A12, SLC25A13, SLC25A19, SLC25A21, SLC25A26, SLC25A3, SLC25A4, SLC25A42, SLC37A4, SLC3A1, SLC7A7, SOD1, SQOR, SUCLA2, SUCLG1, SURF1, SYNJ1, TACO1, TAFAZZIN, TANGO2, TARS2, TIGAR, TIMM22, TIMM50, TIMMDC1, TK2, TKFC, TMEM126B, TMEM70, TP53, TPK1, TRMT10C, TRMT5, TRMU, TRNT1, TSFM, TUFM, TWNK, TXN2, TYMP, UQCC3, UQCRB, UQCRC2, UQCRFS1, UQCRQ, USP18, WARS2, YARS1, YARS2
Column: Table_2.xls-284_lactate-related_genes-284_lactate_metabolism-related_genes
Caption: After deleting duplicates, 284 LMRGs and 493 HRGs were identified for subsequent analysis [ **Table S2**]  A total of 284 lactate-related genes and 493-hypoxia related genes usedin this study  Click here for additional data file

Genes (471): ABCB1, ACAT1, ACKR3, ACOT7, ADM, ADORA2B, AJUBA, AK2, AK3, AK4, AKAP12, ALDH1A1, ALDH1A3, ALDOA, ALDOB, ALDOC, AMPD3, ANG, ANGPT1, ANGPT2, ANGPTL4, ANKRD37, ANKZF1, ANLN, ANXA1, ANXA2, ANXA5, APEX1, ARHGAP5, ARNT, ARSL, ART1, ATF3, ATP7A, B3GALT6, B4GALNT2, BACE2, BATF3, BCAN, BCL2, BCL2L1, BCL2L2, BGN, BHLHE40, BHLHE41, BIK, BIRC2, BNIP3, BNIP3L, BPI, BRS3, BTG1, CA12, CA9, CALD1, CASP6, CAV1, CAVIN1, CAVIN3, CCL2, CCN1, CCN2, CCN5, CCNG2, CCT6A, CD99, CDKN1A, CDKN1B, CDKN1C, CDKN3, CHCHD2, CHST2, CHST3, CITED2, CLK1, CNOT7, COL4A5, COL5A1, COL5A2, COL5A3, CORO1C, CP, CREBBP, CSRP2, CTSD, CTSV, CUL2, CXCL12, CXCL8, CXCR1, CXCR2, CXCR4, DCN, DDIT3, DDIT4, DKC1, DPYSL4, DR1, DTNA, DUSP1, EDN1, EDN2, EFNA1, EFNA3, EGF, EGFR, EGLN1, EGLN2, EGLN3, EGR1, EIF4A3, ELF3, ELL2, ELOB, ELOC, ENG, ENO1, ENO2, ENO3, ENPEP, EP300, EPAS1, EPO, ERO1A, ERRFI1, ESRP1, ETS1, EXT1, F3, FABP5, FAM162A, FBP1, FGF2, FGF3, FKBP4, FLT1, FN1, FOS, FOSL2, FOXO3, FTL, GAA, GALK1, GAPDH, GAPDHS, GBE1, GCK, GCNT2, GLRX, GPC1, GPC3, GPC4, GPI, GPRC5A, GRHPR, GYS1, HACL2, HAP1, HAS1, HBP1, HDAC1, HDAC9, HDLBP, HERC3, HERPUD1, HEXA, HGF, HIF1A, HIF1AN, HIF3A, HIGD1A, HILPDA, HK1, HK2, HLA-DQB1, HMOX1, HMOX2, HOXB9, HS3ST1, HSPA5, HSPD1, HSPH1, HYOU1, ICAM1, ID2, IDS, IER3, IFI27, IGF2, IGFBP1, IGFBP2, IGFBP3, IGFBP5, IL6, INHA, INSIG1, IRF6, IRS2, ISG20, ITGA5, JMJD6, JUN, KDELR3, KDM3A, KDR, KIF20A, KIF4A, KIF5A, KLF6, KLF7, KLHL24, KRT14, KRT18, KRT19, L1CAM, LALBA, LARGE1, LDHA, LDHB, LDHC, LEP, LGALS1, LIMD1, LONP1, LOX, LRP1, LRP8, LRRC42, LXN, MAD2L2, MAFF, MAP3K1, MAP4, MAP7D1, MCTS1, MET, MIF, MMP13, MMP2, MMP7, MPI, MRGBP, MRPL13, MRPL15, MRPS17, MT-CO1, MT-CO2, MT1E, MT2A, MUC1, MXI1, MYH9, NAGK, NCAN, NDRG1, NDST1, NDST2, NEDD4L, NFIL3, NFKB1, NFKB2, NOCT, NOS1, NOS2, NOS3, NR3C1, NR4A1, NSG1, NT5E, ODC1, P4HA1, P4HA2, PAICS, PAM, PCK1, PDGFA, PDGFB, PDK1, PDK3, PFKFB1, PFKFB3, PFKFB4, PFKL, PFKP, PGAM1, PGAM2, PGF, PGK1, PGK2, PGM1, PGM2, PHKG1, PIM1, PIM2, PKLR, PKM, PKP1, PLAC8, PLAU, PLAUR, PLIN2, PLOD2, PNN, PNP, PNRC1, POLM, PPARA, PPARGC1A, PPAT, PPFIA4, PPP1R15A, PPP1R3C, PRDX5, PRKCA, PROK1, PRPS1, PSMA1, PSMA2, PSMA3, PSMA4, PSMA5, PSMA6, PSMA7, PSMA8, PSMB1, PSMB10, PSMB11, PSMB2, PSMB3, PSMB4, PSMB5, PSMB6, PSMB7, PSMB8, PSMB9, PSMC1, PSMC2, PSMC3, PSMC4, PSMC5, PSMC6, PSMD1, PSMD10, PSMD11, PSMD12, PSMD13, PSMD14, PSMD2, PSMD3, PSMD4, PSMD5, PSMD6, PSMD7, PSMD8, PSMD9, PSME1, PSME2, PSME3, PSME4, PSMF1, PSRC1, PTGS1, PTGS2, PYGM, QSOX1, RBPJ, RBX1, RELA, RIOK3, RNASEL, RORA, RP1, RPL36A, RPS27A, RRAGD, RRP9, S100A4, SAP30, SAT1, SCARB1, SDC2, SDC3, SDC4, SEC61G, SELENBP1, SEM1, SERPINB2, SERPINE1, SGSM2, SHCBP1, SIAH2, SIN3A, SIRPA, SLC16A1, SLC16A2, SLC20A1, SLC25A1, SLC25A32, SLC2A1, SLC2A3, SLC2A5, SLC37A4, SLC3A2, SLC6A16, SLC6A6, SLC6A8, SORL1, SPP1, SRPX, SRSF6, STBD1, STC1, STC2, SULT2B1, SYT7, TAGLN, TBPL1, TCEAL1, TEK, TES, TF, TFF3, TFRC, TGFA, TGFB1, TGFB3, TGFBI, TGM2, TH, THBS1, THBS2, TIMM17A, TIPARP, TKTL1, TMEM45A, TNFAIP3, TP53, TPBG, TPD52, TPI1, TPST2, TUBA1A, TUBA1C, TUBB6, TXN, TXNIP, UBA52, UBB, UBC, UBE2D1, UBE2D2, UBE2D3, UGP2, UMPS, UTP11, VEGFA, VEGFB, VEGFC, VHL, VIM, VLDLR, VPS11, WSB1, WTIP, XPNPEP1, XRCC5, XRCC6, YKT6, ZFP36, ZNF292, ZNRD2
Column: Table_2.xls-493_hypoxia-related_genes-493_hypoxia-related_genes

Paper: PMC9585224
